Paper: PMC7814045
Gene lists read by software from the paper's tables and supplementary files (Rummagene). Names were converted to human gene symbols, whatever the organism studied; row order is not kept.

Column: 41420_2020_392_MOESM8_ESM.xlsx-Supplemental_Table_S5-Unnamed_0
Caption: samples, the increment in the three-time points is evident in 61 genes (Supplemental Table S**5**)  Supplemental Table S5: Mitoribosomal protein genes expression patterns
Genes (38): MRPL11, MRPL1, MRPL17, MRPS16, MRPL12, MRPL40, MRPS17, MRPL23, MRPL35, MRPL38, MRPL36, MRPL27, MRPS9, MRPL28, MRPL37, MRPL20, MRPL3, MRPL16, MRPL9, MRPL33, MRPL15, MRPL13, MRPL4, MRPL49, MRPS28, MRPS5, MRPL44, MRPL10, MRPL50, MRPL22, MRPL42, MRPS35, MRPL19, MRPL51, ABCC4, MRPL32, MRPL24, MRPL39
